Paper: PMC8571842
Source: Rummagene, which extracts columns of genes from supplementary tables. Genes are given as human symbols even where the study used another organism, and not in the table's order.

Column: 12864_2021_Article_8135.nxml--Gene
Caption: vessels in order to enhance neutrophil adhesion to endothelial cells [38]. In response to MOK**1**  Expression of genes involved in milk production24 hpiABCG2AGPAT6a-LACTACSN1CSN10CSN1S2CSN2GHRPPARGC1APRLR
Genes (7): ABCG2, CSN2, CSN3, GHR, GPAT4, PPARGC1A, PRLR
